Paper: PMC7690003
Source: Rummagene, which extracts columns of genes from supplementary tables. Genes are given as human symbols even where the study used another organism, and not in the table's order.

Column: 12864_2020_7236_MOESM1_ESM.xlsx-Additional_file_1-Differentially_Expressed_Genes_DEGs_in_vitrified_V_compared_to_fresh_F_ovarian_tissue_using_a_cutoff_of_fold_change_2_and_q-value_0_05
Caption: vitrification and warming (V), tissue subjected to microwave-assisted dehydration for 5 min (D5) or **1**  Additional file 1. Differentially Expressed Genes (DEGs) in vitrified (V) compared to fresh (F) ovarian tissue using a cutoff of |fold change| ≥ 2 and q-value < 0.05
Genes (86): BCL2L10 SMPDL3A ST8SIA6 CACNG3 GTSF1 NLRP9 TMEM41B REC114 MOS MT-ND2 GLDN CCT6B MT-ND5 MT-ND4L PPP3R1 DPPA3 SLC6A15 MT-CO2 PLLP EFCAB12 CNPY1 OBSCN ZNF469 HRG PTPRO KEL MT-ND3 SLC5A11 FBN3 CD180 ANKRD34C SPHKAP ATL3 CPZ CORIN B3GAT2 LYPD1 NWD1 TSACC C7 SOX1 MND1 MT-ATP6 OLR1 STC1 FIGLA ENTHD1 CRTAC1 IGFN1 LHCGR LYPD6B C5AR1 ABCA6 PLA2G10 WEE2 ITGAX PAX3 NAALADL1 MBP ACBD7 SCN4B SLC18A2 OIP5 MT-CO1 ZBED6 GYG1 DAPL1 MIDN GABRB1 MORC1 PTTG1 MELK AP4E1 SLC6A17 PI15 CPB2 GIMAP2 LRRC39 GTF2A1L CACNA2D1 FXYD4 DACH2 MRAP2 TFEC TTPA KPNA7
